Paper: PMC7048789
Gene lists read by software from the paper's tables and supplementary files (Rummagene). Names were converted to human gene symbols, whatever the organism studied; row order is not kept.

Column: 42003_2020_823_MOESM3_ESM.xlsx-Supplementary_Data_6-Unnamed_9
Caption: Supplementary Data 1-12
Genes (195): ABCG2, ADAM15, ADAMTS3, ADAR, ADGRB1, AGO2, ANKRD40, ARC, ARFGAP3, ARHGAP39, ARHGEF17, ARHGEF2, ARHGEF6, ATF4, BCAN, BSCL2, C6, CACNB3, CCDC166, CCL28, CCNT1, CCS, CD40LG, CHRAC1, COL22A1, COMMD5, CPQ, CPSF1, CPT1C, CSF2RB, CSN1S1, CSN3, CTNNA2, CTU1, CYC1, DAPK2, DCST1, DCST2, DENND3, DGAT1, DPM3, EEF1D, EFNA1, EFNA3, EFNA4, ENTREP3, EPHA5, EXOSC4, FAM135B, FBXL6, FBXO4, FBXO43, FDPS, FOXH1, GALNT8, GBA1, GC, GHR, GML, GPAA1, GPC6, GPR20, GRAP2, GRHL2, GRINA, GSDMD, HCN1, HGH1, HMGCS1, HSF1, IL4I1, JUP, KANSL2, KCNK9, KCNN3, KCNS2, KHDRBS3, KIFC2, KLF10, KLK13, KLK14, LMO3, LRRC4B, LUC7L3, LY6D, LY6E, LY6H, LY6K, LYNX1, LYPD2, MAF1, MAPK15, MGST1, MIEF1, MOB1B, MROH1, MRPS30, MTX1, MYH14, MYOCD, NAPRT, NCF4, NIM1K, NIPAL2, NNT, NPFFR2, NRBP2, NUCB1, ODAD1, ODAM, OPLAH, OTUD7B, OXCT1, P3H4, PABPC1, PACSIN2, PAIP1, PARP10, PC, PDLIM5, PIK3C2G, PLCXD3, PMM1, PPP1R15A, PPP1R16A, PPP2R1A, PRKAA1, PTK2, PTP4A3, PUF60, PXDC1, PYCR3, RBM14, RBM4B, RERG, RGS22, RHPN1, RND1, RNF19A, RNF214, RPL8, S100A3, S100A4, S100A5, S100A7, SACK1F, SACK1H, SCAMP3, SCRIB, SDC2, SEMA4A, SHARPIN, SLC15A5, SLC22A6, SLC22A8, SLC39A4, SLC4A4, SLC52A2, SLURP1, SNX31, STAP1, STAT5B, STATH, STK3, STX5, SULT1E1, SYNGR4, SYT3, TBC1D22A, TMC4, TMEM151A, TNRC6B, TONSL, TRAPPC9, TSNARE1, TTLL1, TULP2, TUT1, UBA6, UBXN1, USP3, UTP18, VAMP4, VRK3, ZBTB7B, ZC3H3, ZFTRAF1, ZNF34, ZNF350, ZNF432, ZNF613, ZNF614, ZNF623, ZNF677, ZNF7

Column: 42003_2020_823_MOESM3_ESM.xlsx-Supplementary_Data_7-Unnamed_9
Caption: Supplementary Data 1-12
Genes (53): ABCG2, ARHGAP39, BSCL2, C6, C7, CCL28, CPSF1, CSN1S1, CSN3, CTU1, CYC1, DCST1, DCST2, DGAT1, DPM3, EFNA1, EFNA4, EXOSC4, FBXL6, FDPS, FOXH1, GBA1, GHR, GPAA1, GRINA, HERC3, HGH1, HMGCS1, HSF1, KIFC2, MAF1, MGST1, MROH1, NIM1K, NNT, ODAM, PAEP, PAIP1, PLCXD3, PPP1R16A, SHARPIN, SLC22A6, SLC22A8, SLC39A4, SLC52A2, STATH, STX5, SULT1E1, TONSL, UGT2A1, ZBTB7B, ZFTRAF1, ZNF613

Column: 42003_2020_823_MOESM3_ESM.xlsx-Supplementary_Data_S8-Unnamed_9
Caption: Supplementary Data 1-12
Genes (53): ADCY3, AHI1, BLMH, CALCOCO2, CCDC68, CDC42EP5, CENPC, CFAP52, ESR1, EVI2B, GAS7, GDF7, GLRA1, GNRHR, HACE1, IFT20, KCNA6, KSR1, LAPTM4A, LENG8, LMBRD2, MEIS2, NDST1, NEFM, NLK, NSRP1, NUB1, PUM2, RAB27B, RBM22, RHOB, RNF111, SDC1, SHANK1, SLC14A2, SLC36A1, SLC36A2, SLCO1C1, SOX30, SPARC, SPRED1, STAP1, STARD6, STX8, TCF12, TNFAIP1, TTYH1, TXLNB, UBA6, USP43, WDR86, WSCD1, ZNF331

Column: 42003_2020_823_MOESM3_ESM.xlsx-Supplementary_Data_10-Unnamed_9
Caption: Supplementary Data 1-12
Genes (308): AACS, ABCG1, ABCG2, ABHD2, ABTB3, ACYP2, ADARB2, ADCY8, ADIPOR2, ADK, ADRA1A, ADRA2B, AGPAT3, AHI1, ANKH, AP4B1, APLF, APPBP2, AQP9, ARF4, ARFGEF3, ARHGEF12, ARHGEF16, ARIH2, ARL3, ASCC1, ASNS, ASTN1, ATAD2, ATG101, ATP6V1C2, ATRN, ATXN10, BAIAP2L1, BANF2, BFSP1, BMP5, BTF3L4, BTRC, BYSL, C1GALT1, CADPS2, CALCRL, CALN1, CAPZA2, CARS2, CASR, CATSPERB, CCDC85A, CCR7, CDH6, CEP95, CHN1, CHSY3, CLDN10, CLIC5, CNPY3, CORO2B, CRTAC1, CRYBG2, CSF1R, CSTF3, CTIF, CTNNA2, DAO, DAPP1, DCAF6, DCDC2, DDX42, DECR1, DGKG, DIS3L2, DLX1, DMGDH, DNAJB13, DNMT3B, DPY19L1, DPYSL3, DPYSL5, DSCAM, EHBP1, ELAPOR1, EML6, ENPP1, EPB41L3, EPHX1, ERC1, ERG, ERO1B, ESR1, ESRRG, EXOC4, EXOSC2, EXTL1, EYA2, FAM184B, FBXL20, FCRL3, FGD6, FGF7, FGGY, FHL1, FHL5, FMN2, FNDC3B, FREM2, FRMD4A, FRMD6, FTO, GABRB1, GADL1, GATA3, GJB3, GNS, GOLGA7B, GOLT1A, GPC6, GPR137B, GPSM2, GRAMD1B, GREB1, GSG1L, GSTA3, GTPBP1, GUCY1A2, HCFC2, HERC3, HIVEP1, HPS5, HSD17B11, ICA1, ICE2, IL21R, INKA2, INSIG1, IPCEF1, ITGB1BP1, ITPK1, ITPR2, JAK2, JAKMIP2, JARID2, KCND2, KCNIP1, KCNIP4, KCNK2, KCNMA1, KCNQ3, KHDRBS2, KIAA1217, KIF1B, KIF27, KRT14, KRT32, KRT86, KSR2, LAMP5, LDAH, LMNB1, LRP1, LRRIQ1, M1AP, MACF1, MAN1C1, MAPDA, MAPT, MCF2, MCOLN1, MDGA2, ME1, MEX3C, MFSD6, MICU1, MMAB, MRPL2, MRPS27, MRS2, MYO1A, MYO5B, NCAM1, NCBP3, NEDD9, NEFM, NOTCH2, NPAS2, NPC1, NSF, NSG1, NTAQ1, NTM, NTPCR, NUDT21, NUP107, NUP93, OGFOD1, OLFML2B, OR6K2, OSBP2, OTUB2, OTUD7B, P2RX2, P3H4, PAFAH1B1, PAX3, PCBP3, PCNX2, PDLIM5, PEBP4, PHIP, PICALM, PID1, PKD2, PKHD1, PLA2G7, PLCD4, PLPPR1, PLXDC1, PLXDC2, PLXNC1, POFUT3, POMGNT2, PPM1H, PRKN, PRL, PROK1, PRPSAP2, PRRX1, PSD3, QPCT, RAB27B, RAB31, RALGAPA1, RASGRF2, RBM20, RBMS3, RETN, RFX2, RLBP1, RNF111, RNF115, RNF130, ROR2, RPL26, RPS14, SALL4, SCFD1, SEC23IP, SEMA5B, SGPL1, SGTB, SLC24A4, SLC25A21, SLC2A13, SLC35F3, SLC37A1, SLC38A4, SLC4A7, SLC8B1, SMYD1, SPARCL1, SPATA22, SPINK6, SQLE, SREBF1, ST7, STAC2, STAT3, STX8, SUPT4H1, SVOP, SWT1, SYK, TAOK3, TBC1D22A, TBX5, TESPA1, TMEM117, TMEM51, TMEM62, TMEM68, TNFRSF11A, TNFRSF8, TRA2B, TRAPPC13, TRIM23, TRPV3, TSHR, TTC13, TTI2, TTLL1, TXLNB, UBE3B, UNC5B, USP3, VNN2, VPS4B, VWA3B, WSCD1, WSCD2, WWP2, XKR4, XPNPEP1, ZBTB8A, ZDHHC14, ZMPSTE24, ZNF148, ZNF345, ZNF423
